Paper: PMC6615267
Source: Rummagene, which extracts columns of genes from supplementary tables. Genes are given as human symbols even where the study used another organism, and not in the table's order.

Column: 12859_2019_Article_2952.nxml--Unnamed_0
Caption: module corresponds to a functional category, we applied our model to Velten et al. [**1**]  Definition of cell types from FACS markers for Velten et al. scRNA-seq dataSSCFCSlinCD38CD34CD10CD90CD135CD45RA
Genes (5): CD34, CD38, FLT3, MME, THY1
